Paper: PMC11109895
Source: Rummagene, which extracts columns of genes from supplementary tables. Genes are given as human symbols even where the study used another organism, and not in the table's order.

Column: mmc1.docx-1-Gene_symbol
Genes (12): ACSL4 ALOX15 FTH1 FTL GAPDH GPX4 IREB2 NCOA4 PTGS2 SLC40A1 SLC7A11 TFRC
